Source: Rummagene, which extracts columns of genes from supplementary tables. Genes are given as human symbols even where the study used another organism, and not in the table's order.

Genes (22): FAM156A, SIGLEC6, XAB2, AKR1D1, HS3ST3B1, NEO1, CDCA8, TUBB2A, IGFBP3, RAB34, CEACAM21, PDE4C, STAC2, CCBE1, GNLY, CYP1A1, RERG, WWC2, SNED1, TUBB2B, AMY2B, SFTPB
Column: mmc1.pdf-0-gene_name

Paper: PMC11565417
